Paper: PMC11562513
Source: Rummagene, which extracts columns of genes from supplementary tables. Genes are given as human symbols even where the study used another organism, and not in the table's order.

Column: 13073_2024_1388_MOESM2_ESM.xlsx-BRC06-Unnamed_7
Genes (96): OBSCN CRYBG2 ASH1L HNF4G ANKRD34C SLC37A2 HMGCS2 C18orf54 ZNF335 UNKL NUCKS1 CCDC185 ODF1 ABCA4 SAGE1 DNAH6 SPRY4 ACTR5 UNCX NLRP3 PLAUR DNAH3 RENBP NELL1 BUB1B-PAK6 ST8SIA1 BCAN ADAMTSL4 OR11H12 PCDH15 SDR42E1 KIAA2013 KCNH7 CTTNBP2 FCRL5 ZNF408 SLITRK2 MUC5B TMEM215 FLCN CACNG3 EBF3 TMEM63C CARD11 PCDH7 PML PTCHD4 TSPYL2 SLC2A7 ADAMTS20 PCNT UNK OPA1 GPRASP1 CFAP74 SUPT20H SETSIP NSMCE4A TULP1 BLTP3A PCDH12 HERC1 ZC3H14 UPF1 KIF19 ZNG1E CCL13 IRF2BP2 SEMA6B POLR3B TSHZ3 ZNFX1 CDH5 KRT71 LCT MUC17 MIB2 LRIT1 DMKN LIN28B NTN1 SIPA1L1 RIMBP3 STT3A WBP11 FAM219B ARHGAP35 UMODL1 ADNP ZNF287 ST3GAL6 MTCL3 CDHR2 TP53 CPQ GLIS3

Column: 13073_2024_1388_MOESM2_ESM.xlsx-BRC08-gene_symbol
Genes (36): FGFBP3 TRPM3 HECTD4 NLRP13 SLC6A13 C11orf52 CUL7 APCDD1L AP3B1 THSD7A DSG4 MAGEF1 MUC6 SCNN1B TERT KIF5A CEP250 ZBTB11 PCDH17 KLHL40 TNFSF9 NXPH3 CUL3 SLITRK3 GOLGA6L2 SPEG ZNF213 E2F3 SOX17 H2BC11 FPR2 YPEL5 DSCAML1 HCFC1 TIGD7 ASPHD2

Column: 13073_2024_1388_MOESM2_ESM.xlsx-BRC46-gene_symbol
Genes (117): PTGER2 PTEN ELAVL4 ABTB1 INPP5E RAD50 ARVCF ATF3 TTPAL ATG14 DNHD1 MXRA5 MPRIP CRNKL1 MDFIC CES3 ROMO1 DUOX1 NCAPG RASGRP1 GTSF1L SLC17A9 SPICE1 USP34 ULBP1 SCN1A PHYHD1 ADAM30 IFT140 DENND1B SCN3A CAV2 HEPH FBXO3 CKAP2L JAKMIP3 SGSM1 LMAN1L KMT2D HEBP2 RNF14 MYO15A CSE1L LRTM3 RDH16 C12orf75 CDT1 ACRBP P2RX6 MTCH2 ABLIM3 PREPL GARIN3 TRANK1 CHST12 CDH22 COL4A2 CACNA1G STEAP2 PKDREJ RAPGEF4 FAM110B KCNJ2 CDHR1 PAX4 ACTC1 OBSCN KCNA3 HELZ INPPL1 FLG MAGEB3 PUS7 TMEM9B SPAG17 COL15A1 DMBT1 GPAA1 DNAH5 MATN3 TMEM81 DMRT1 AXDND1 ABCG5 PLEKHH2 COX7C PABPC1 ARHGEF4 EBF1 ADAM11 ZIC1 MUC17 COL5A1 ANXA6 KLK9 MASP1 ZNF80 DDX60 GDF11 SLC30A1 CRYBG3 HNF4G ZNF628 GRIN2A ADAR LMO2 CHST13 SLC6A13 RASGRF2 CLIC6 UPF1 KPNA3 VPS39 VAT1L PRUNE2 SH3RF1 IGDCC3

Column: 13073_2024_1388_MOESM2_ESM.xlsx-BRC98-gene_symbol
Genes (49): CBX2 MAP3K15 AHNAK SPIN1 RAB9B ZNF835 KLK13 RESF1 GNL3L DPH5 COL4A1 WDR62 FAM227A RASA1 MAP1LC3A FMN2 BACH2 SPINK5 SPATA16 SZT2 AKAP6 SYNCRIP MROH8 OR4K5 SOX17 PLBD1 ZPBP COG2 KCND1 RASGEF1B DAAM1 BLTP1 SLC38A4 TP53 B3GALT4 FAM135B PHIP MRPS30 TNXB PHKA2 GAS7 MUC5B TRAIP P2RX7 ITGBL1 RBM46 LRRC7 SMARCA2 TMC1

Column: 13073_2024_1388_MOESM2_ESM.xlsx-BRC58-gene_symbol
Genes (75): SHROOM3 KLHL17 AOX1 VDR MELTF MYT1L MGA WNT11 FNDC5 OR8I2 TNC PIGM ZXDB FCRL3 TMPRSS11F CNTNAP5 ETS1 ZNF469 EN1 ZNF536 CTCF RAI2 RETSAT BPIFA2 ZNF638 ZIC1 SETD1B URB1 MAGEA11 PGLYRP2 ANKRD17 OSBPL9 TBPL1 POU5F1 DKC1 SPESP1 SH2B1 BAG4 NOTCH1 RAP2C GGCX MGAT1 PENK ATAD2B P3H2 ABTB3 KCNS3 E2F7 TCHHL1 IGSF9B LIPN TP53 NID2 HNRNPU CFAP47 TRANK1 OBSCN ZNF284 SP110 MNDA TCF4 SGK2 HIVEP2 SLC4A1AP PCDHB4 B3GALNT1 C1QTNF1 ATXN2L WDR20 DCSTAMP NCOA4 ABLIM1 THBS4 AMER3 NPAS2

Column: 13073_2024_1388_MOESM2_ESM.xlsx-BRC65-gene_symbol
Genes (21): ULK1 ARHGEF39 SLC9A4 PPIF HTR3A FBXL17 COQ2 DND1 TCHH AMOTL1 FBXL14 CDCA8 GJA1 NUP210 MYL1 GLB1 PIK3CA GGNBP2 RBM4 KRI1 AWAT2

Column: 13073_2024_1388_MOESM2_ESM.xlsx-BRC64-gene_symbol
Genes (46): ZNF816-ZNF321P GRB14 ATP13A3 ATP7A UGT1A8 PIK3CA PTGER4 ARL6IP6 ZNF521 LRRTM3 AUTS2 LRIT1 TP53 FERMT3 ZNF391 HELT APBB1IP RYR1 NAV1 HNRNPH1 ARHGAP21 ERBB2 LHX8 ZNF346 TTLL4 ZNF202 FILIP1 ZBTB47 DOCK7 IRAG2 MYBBP1A ZBTB10 CDKN2AIP CEP76 MYO3A DYRK4 PRR19 ZC3H4 KLHL8 MUC17 NMD3 SSX7 CPB1 BRD10 H3-4 CADM4

Column: 13073_2024_1388_MOESM2_ESM.xlsx-BRC19-gene_symbol
Genes (79): TTLL2 NOTCH1 SERPINH1 TRIM33 SLC16A2 DEF6 TXNRD1 ARAP1 ADCY10 ARHGAP12 PDE3B CHRD MYO9B ZBED4 SPEF2 LAMB1 CKMT1B USP42 IARS2 ZNF165 CYP1B1 LYST TG FOXJ2 CLNS1A AOX1 GRID2IP CENPE CHMP4B FBXO5 GALNT18 STK32C AKIRIN2 ABCB1 TEKT4 RB1 FARSA GRIK2 LGALS3BP AFF3 TCP1 CHST7 EME2 USP6 CLEC2B UBA7 USP11 CPNE7 SLITRK2 WDR90 CFAP44 PLEKHH1 OTULIN PBDC1 TAB1 PAN2 ETAA1 MAGEB3 SACK1C EFNB1 KBTBD4 FRMPD4 KIF5B TEX13D FAM50A TP53 CCAR1 LAMC1 APEH MTOR PLEKHG7 WDR7 TRIM7 CCNL2 SNX19 SLC4A2 KCNK6 IPO8 CSNK1G3

Column: 13073_2024_1388_MOESM2_ESM.xlsx-BRC56-gene_symbol
Genes (35): LMOD1 TSG101 PPP6R1 ZBED2 RBL1 MYO1B PPDPFL BPIFB3 COL24A1 CCDC93 MED12 P2RY2 LDHB KMT2D ANKS1B WFS1 RGS13 CD93 COL9A3 CBARP DSCAML1 RPTN MICALL2 SOX18 CUX1 OR8D2 AURKC REEP5 MS4A14 TP53 RAB5B GRIK4 FCRL5 FBXW4 ACOX3

Column: 13073_2024_1388_MOESM2_ESM.xlsx-BRC77-gene_symbol
Genes (24): DRD4 SYBU PAWR PRRC2C CLDN4 MLYCD REPS2 FCRL1 SYNE1 PEMT TP53 VCAN FLG F2RL3 BTK MED12 CNPY4 ZNF280C ADGRB1 SHROOM3 SIRPG TTN CDS1 BSPRY

Column: 13073_2024_1388_MOESM2_ESM.xlsx-BRC80-gene_symbol
Genes (1894): PADI1 KEAP1 DBNL MYF5 TRPM5 LRRC3C ATXN1 UNC5D GALNT12 FAT4 CUL7 AKNA ZNF333 TCF23 RHBG OVOL1 QRICH1 SSH2 KRTAP19-7 WFIKKN2 NAGS CRIP3 SPMIP1 HR MANEAL HCFC1 RTL3 NOS2 ADGRL3 NWD2 C1QB GRIP2 ACER1 NIBAN1 CHST12 C16orf96 BSND USP20 FAM81B FNDC5 MMP21 ADAMTSL3 CRYBA2 PTPRN MROH7 INSRR FLG IDS OR1J4 ANXA6 FSTL3 PLAC1 RNF223 DNMBP ARHGEF16 HS6ST2 ADAP2 NIN WDCP ZNF462 CARD11 PAPLN SEMA3G CCM2L ACADS PCSK5 DIS3L FAM89A DSCAM ANO9 IVD FOXF2 VPS33B TACC1 FYCO1 KRI1 ARHGEF7 LMF1 SYNDIG1L TRAPPC9 ITGB5 CTSB TTLL10 NR2F6 MMP9 ALG13 CRYGD TTC7A NOD2 ZNF160 CTRL SLC16A3 LRP6 FBXO25 SLC10A4 SLC32A1 SH3RF3 AP1B1 C19orf47 GNA15 ACTL7B LRRTM1 IL17RB RYR1 STN1 SLC38A10 OR3A1 GSE1 NR2E1 NOP14 NOP53 XAF1 ZBTB47 CELSR3 NLRP5 PBRM1 MAVS TRIM22 RTBDN KIF1A ITGA9 ATP4A DLG3 TSTD2 ANGEL1 CLDN34 ZBTB1 CUX2 SPTBN5 PTPRT TMEM132B PURB ANO7 PIGO LLGL2 PNPLA7 CACNA1D NTF3 TICAM1 BRAF AGAP3 ACTN3 WNT8B POGK GRIA3 LRRC8A THSD7A TBC1D4 PCNX2 PRMT2IP ZNF625 SGSM1 PAN2 OLFML2A CEP170B ANO6 SART3 HOOK2 ZNF8 IL5RA CHD3 PM20D1 TSHZ2 KDM4D KLHL20 TGFBI SPATA2 F10 ITIH1 RFX6 AGA DAPK1 RYR2 EMILIN2 FIS1 RFC2 TNNI3K AP2S1 KCNMB4 POLH ARHGEF33 SETDB1 FHOD3 ADPRHL1 HIPK1 RELB VSIG10L2 CDA PLSCR3 CLN6 CDK9 STAT6 LIPC LRP5 TNFRSF11A CCDC141 GAL3ST1 DHX34 WDR4 BEND3 PKD1L1 STAG1 SETD2 CABP1 TANC2 FAM178B DDB2 PRAF2 GLRA1 CECR2 CYP4F12 FBXO22 KCNK13 TBX18 SGPP1 PLXNA1 MRGPRX2 NTRK2 REEP4 ENTREP1 ABCC3 GTF2F1 RRP1 INCENP GPR162 TSGA10IP TMEM214 KANK4 EPHA6 A2M CHAT JUP GSTA1 VWA2 RIMS2 CPNE9 GRIN2C PAPPA AGPAT2 DLL4 FA2H KCNA10 ETS1 SPDYC ZNF430 C2orf78 DIP2A SOBP FHIP1B IFT172 FBXW2 CREBBP RNF122 ARID5A MKI67 CUL9 KIAA1671 GRP ZNF445 NOL11 CELSR1 PLXNB3 CNTROB FANCC CACNA2D4 SHROOM1 ZNF765 EPHA8 GRM5 NCOA5 ADGRA2 PTBP1 ADCK1 P4HA3 MPP2 MCF2L THBD PITPNM3 HYCC2 LGSN CFAP65 UBAP2 PITRM1 RRAS SEC14L2 CEACAM16 FAT1 PLEK2 PTPN21 ARNT MOB1A MCCC2 ZNF805 RTL1 SLCO4A1 MAPKBP1 OR1B1 SLC6A13 ITGA7 FER1L5 DES CERT1 BMP10 ASXL1 KRABD3 HAUS5 TMPRSS9 IGFN1 PCDHAC1 SORBS3 LGALS3BP BPIFA3 SCO1 TEDDM1 DCUN1D3 WHAMM TMC6 TTC12 RNF213 BICRA PKNOX2 PLBD2 PCDHB5 GPR6 IL22RA1 TBC1D8 ACAN SYN3 EEF1AKMT4-ECE2 PHYH NXF1 TAF4 ASPH DMRTC2 BAHD1 LSAMP STARD10 RPUSD2 PFN4 PDZD2 CACNA1H SPNS2 GLIS1 ASB10 ZNF91 REG3G ITIH6 CDK16 SFSWAP VCAN OR2V2 GLI2 CFAP46 STK25 ABAT COL26A1 SLC51A OR2L13 SLFN12L DNM2 AFG3L2 AVPR1B TMEM106A SBK3 INS-IGF2 NKG7 LRFN1 GRB10 AQP11 HSD17B2 ODAD3 MRC2 ZNF154 USP39 SRGAP1 FBN3 LANCL1 C3orf70 NXNL1 NKX2-3 LAMC2 HELZ2 CAMKK2 RTF1 GPR148 WDR33 C8A CDC42BPG PALD1 KMT2D ELAC2 PLXNB2 COL8A2 AKR1A1 CEP72 DCAF4 LZTR1 LIG1 SNAP91 MDGA2 FUT4 CREB3L2 LOXL1 POLD1 PLA2R1 SEZ6L2 GOLGA2 CCN2 ABTB3 NFRKB RASAL3 DNMT3L EP400 CPXM1 ABCC4 SPATA31E1 TOM1 PCLO AFAP1L2 MCM3 DCHS2 MRPL41 TRMT10B NLRC5 ACTN2 PHLDB1 SLX9 TMEM266 PKD1L2 MAMLD1 OSR1 MOB3A CYP4F22 NUDT3 ITGAX PDZRN4 KLHL30 PLCG1 GCM2 SLC15A1 GUCA2A NECTIN2 PRUNE2 EXD3 NCKIPSD SEMA7A NSD2 SPATA46 KIF13B SESN2 PIK3C2B FIGLA AMPD1 MBL2 PIGZ ZNF660 CD300A PLXNC1 CCDC85C RNF133 SHOX GAD2 LTBP2 VEGFD IVL UMODL1 LARP4B NACC2 HSD17B6 SGSM2 ARPC2 AMPD3 CSPG4 TBX10 ALPI NAV2 HUWE1 C10orf90 TRIM66 IGF1R WDR87 NID2 AQP5 MYO7A TMPRSS6 GJA8 ZC3H7A PLEKHG1 ATOH1 ZNF316 TUBB6 ANGPTL7 UBP1 GRIPAP1 SLITRK2 CAD UBR4 ZSCAN5A UBE2O ZNF831 RHOBTB2 RP1 TBX20 PSG7 CDYL2 SLIT3 ACKR3 SDC1 PISD SGSH CDC14B PRKDC RASIP1 DLL3 GTF3C1 EMC8 MIIP KIF26A APBA3 MCF2L2 RBM14 SLC35F6 PPP1R3F SETD4 PLPP1 FAM151B CRACD DNAH2 KCNH4 PKP2 GNAS GIGYF2 TERT UAP1L1 EXOSC5 DISP3 SNAI2 TPBGL CACNA2D2 ARVCF ATP2B3 MUC17 PWWP2B SHB GUCY1A1 TBX2 DPYSL3 JCAD BECN1 HRK CPT1B CEP250 SH2D5 FOXJ1 SLC9A2 MAP3K10 TSNARE1 GPSM1 ISOC2 COL4A1 QPRT NR4A2 SYNE2 TIAM2 HIVEP2 TTC39A PEX11G GRID2 AOC1 FRAT2 STK32C OR51E2 ERBB3 INF2 KPTN MTG2 RFX1 GLS2 TGM4 NNT CDHR2 CES4A FURIN ATG2A ALOX12B GPR68 HOXC9 DNAH9 SERPINA3 GALNT10 ANXA10 PLEC PRDM10 KCNJ13 GIPR ADGRV1 PEBP4 MAP1A ADAMTS2 MVD TMEM219 AGRN AXIN1 KRABD4 KBTBD7 ZNFX1 IRF4 CYP2B6 RIMBP2 SETD1A SLC9A5 LAYN NHLRC1 RIMKLB GPR4 ARSB IRAK2 CACNA1F SLC23A2 ADAMTS14 CHRDL2 SLC36A3 PHF8 NINL CD209 MPZL1 SRP14 ACO2 CSMD1 TSPYL5 CMIP CX3CL1 MTHFD2L TLN1 GLUD2 ZFHX4 PRTG SACK1A ADGRF3 PGBD5 GIPC2 ACSBG2 RTL4 WDFY4 LRMDA CPNE7 SPTB SLC40A1 SEMA6C ALOX15 FPR2 LRWD1 PXK TMEM132C POP1 CALCOCO1 DNAJA2 ZNF804B EXOSC10 ZFHX2 NAT10 GALNT15 CHD5 WT1 MED25 ABCA1 INPP5K SLC13A4 SMARCA4 NWD1 FCAMR MECR MYLK ALG3 IL27RA MEGF8 TULP4 CAVIN3 CFAP210 MAPK8IP2 ZSCAN2 HOMER3 SKOR2 PTGDR ARHGEF40 HPCAL4 PRDM6 KPNB1 VPS18 USP29 RPRD2 KLHL34 GSG1L ANKFN1 MARS2 NGLY1 S1PR2 SMG5 ANGPTL6 RPGRIP1 ASAP2 ALOXE3 STARD9 NOTCH2 AAK1 VWF IBA57 PSMD3 RABEP2 EFCAB6 ITPR3 CAPN9 PRR18 ARAF OR4D1 MGAT5 CDR2L HPCAL1 KSR2 LRRC71 FBLN1 PCDH12 SLC6A16 SYNC PHF21B ZFAND2B PLEKHG3 PRKD1 SUMF1 PODN TRPV4 MAST3 ELL3 YPEL2 COLGALT1 TRPM2 ABHD2 MYO18A ANKRD13B GOLT1A LRRC43 SMAD3 CD93 HAAO HCLS1 IGSF9B PGAP3 ZNF423 NOL6 KPNA7 ANKLE2 KIF5C FSTL4 SH3PXD2B DNAH1 LIAT1 ACSBG1 PBX3 CRY1 ZZEF1 IL21R RETREG2 MED14 COL20A1 SLC43A1 OR6A2 SLC38A12 OR7D4 ZC3H12B TLE6 LONRF3 HSPG2 SCNN1A QRICH2 NPTX2 SCARA5 PLA2G6 LHX2 ACOT4 PTGFRN LAMB2 ADAMTS13 SIDT1 SIDT2 SERPINB2 TEKT1 MED1 XDH IGF1 MUC16 BCKDHA CKAP4 NTRK3 CDCA8 TMEM178B CDK5RAP3 NOL8 CHRNA4 RFPL4B F5 EGR4 KIF17 CASZ1 PPFIA3 RFTN1 NKX6-3 SEMA4G COL6A3 LIMD1 LOXL4 HGS OXTR MAGI2 PGAP4 PTF1A CCDC88B FRAS1 SLAIN1 FMNL2 LTF CRB1 CH25H ARHGEF37 ZP4 RGL3 LBX1 RHOT2 FN1 NPFFR2 AMBP SUMO3 VWA3A ACAP1 ARFGEF2 BAZ1B SLC25A51 TMEM108 GSC2 HIPK2 MYO5A KY GPR156 SUGP1 LIPE ELL2 INSC ONECUT2 ENTREP2 UPF1 AQP6 LRIT1 EPN1 XKR4 DLC1 LAMA1 TIE1 KAT2A FGF23 NUBP1 SIX5 NLRP6 LSM11 RAPSN ARHGEF11 GARIN1A SLC26A1 KRT77 HRNR PLA2G4E NHERF2 ITGAL EVC2 CCDC13 GRIN2D MYO5B TXNRD2 SPHKAP NFKBID PIGS SH3GL1 COL5A3 BIRC6 FNDC3A C3 CATSPERD BMP1 FICD CXCL12 CDC16 OR5AU1 STK11IP CAMK2B CGNL1 PPP1R26 ZIM3 STAU1 APC2 NTM PCDHA6 NUAK1 C3orf18 NFATC3 MAD1L1 ARHGAP36 SYT13 RSAD2 CEMIP HGSNAT MORF4L2 FAT2 CLSTN2 ZFYVE26 IL17F SGK1 SLC8A3 ADCK2 C4orf50 B4GALNT4 ADAMTS10 ITGA2 PBX4 HK2 NSD1 SH2D4B ALOX12 PTGDR2 ZNRF3 MYL11 CACTIN MAN2B2 COG1 FHIP2B RALY COL17A1 TUBGCP3 IDH2 ODAD4 DLEC1 ZAN HIPK4 LMNB2 SIM2 PTK7 AIFM3 CAPN10 LRRC47 PHF7 NRN1 EVPL DHX8 PLB1 GCGR HDGFL2 CRYBG2 KRT15 PIEZO2 TTLL11 LRRC26 MUC5B ITFG2 SERINC2 TP53 NCKAP5L LNX1 LPO SLITRK4 PHKA1 KIAA2012 TBC1D20 COL5A1 SUN5 BSPRY EMILIN3 ADNP2 PRDM16 PAX1 PREP SLC38A3 SEMA4C RIN3 LCK SCN4A MAST2 CTF1 SLITRK1 MLPH TAOK2 MYO16 ZCCHC12 FCSK FILIP1 SLC26A6 LRRC7 NGB HES1 WDR86 IGSF5 CNOT11 OPN1LW ESPN SLIT1 GRXCR1 SLC28A2 BCOR CLUH PCDHA2 FBRSL1 ARHGAP33 NTSR1 GGT5 SERPINE3 NPHS1 KCNH2 MED13L MAP3K11 ONECUT3 TAS2R5 ADGRG2 OR2A2 RCOR2 PCARE FAM222B C12orf43 NOC4L DELE1 ADAT1 STING1 RAB4A BLTP2 DENND1C RBP5 GFRA3 SLC26A8 FBXW8 C11orf86 SLC26A3 SULF2 ZNF610 SREBF2 DLX4 SLC28A1 AUH FAM47C ERBB2 OTOF COL15A1 ARID1A ZDHHC8 ANKRD55 NOX5 TOE1 ZNF335 PYGM MTARC1 TMEM39A ANKRD11 CNTNAP1 SPIRE1 COL22A1 NBAS FOXQ1 AP2A1 GRK5 TMEM59L MYO7B PRF1 CATSPER2 SIGLEC10 COQ9 WDR18 TEX36 KIAA1549 DENND6A ADA DRC1 SRRM3 JPH3 NOTCH1 CYB5R1 IGF2R PRSS33 ARHGAP44 PGAM5 LRP4 MS4A14 MROH8 SLC6A7 GALNS TRPM6 LDB2 CNNM1 SCIN DOCK3 B3GNT6 MOXD1 DNHD1 DNAH6 ITGB2 GLO1 ITIH2 TPRA1 GPRC5B PCDHA11 RC3H2 GPR75 DCAF7 TRIM23 ZDHHC21 ARHGEF9 DOCK1 SPON1 LMX1A TRIM29 TMEM70 TTLL2 CPSF1 LRIT3 BCL9L CELF4 RUNX3 SSBP3 ABCA4 CAND2 TOR1B CGN TLE2 FNDC1 FRMD6 CHST5 OR5A1 RRP12 CELSR2 SLC37A3 EPHA2 CCDC69 IL36RN FHAD1 PIK3R6 ZNF451 CDKL5 PHF12 KLHL18 PDGFB MYO15A MCM3AP FZD10 RANBP17 CXXC5 CPAMD8 SMO RYR3 SBF1 HAGH PFAS NPAS3 SNAI1 HCN4 HERC1 FRMPD3 ZBTB7C NUMA1 FOXR1 SMIM12 ZKSCAN5 PGPEP1 DSG2 AGMAT EPHB2 NSRP1 EIF4G1 DYRK1B LAMC3 DYNC1H1 ANKRD60 C8orf34 LDLRAD2 MYO1F AK5 ZC3H4 ABL1 GPR158 CHRM5 CTBP1 GPAA1 PLET1 TXNRD1 OPRK1 ITGA11 FAM124B FOXI2 NPC1L1 CMA1 CLNK KRT83 SLC37A2 SGCZ FMN1 SLC6A20 APOL2 MOGAT1 RPE65 TACC2 VGF COL6A1 GPR31 USB1 TAB1 F2RL3 SPATA31F1 A3GALT2 CAPZB RAMP1 SPEM2 ESR2 INAVA SDF2 ZNF843 SCRN1 CRACDL PDE2A PIEZO1 ZNF853 PTCH1 MYLK3 BSDC1 SLC45A1 CAPN3 TMEM120B OR1E1 TH ATP4B NRCAM SLC35B4 ARGLU1 ACAA1 MADD FBL ATP1B3 VILL TANC1 RELN GRAMD1B CLCN7 ZFPM1 ANK3 RUNDC1 CCDC185 CCDC78 MN1 MYO1D NTN1 RHBDD3 SCN5A CLIP3 HACD2 FAM234B PKP4 NF1 ST6GALNAC1 TSHZ1 SNORC PRLH SMTN DAG1 ZSWIM4 GARIN2 COL6A6 EWSR1 EPB41L3 NCOA7 SCTR PLIN4 BCL6B PELP1 LCT TP53I13 WDR59 GCN1 TRIM71 TRANK1 NPR1 OR6Y1 PI4K2B GDPD2 HECTD4 NBEAL2 PRMT7 ENPP6 ZNF132 RGMA PHOX2A SMCR8 TNS3 ZNRF4 JMJD4 SPATA31A3 PRKCG ZNF202 CNTN2 POU6F2 ATRX UROD RBFOX3 CSTA SYNE1 FOXS1 SLC5A5 SPTAN1 AZIN2 LRRC4B SLC45A3 SAXO5 ZCCHC10 ADAM33 SMCO2 E2F7 TNRC6A ZSWIM9 E4F1 INTS1 PCSK1N MYOM3 NHS PRR7 ARX PTCHD4 LPIN2 ZNF541 MTOR PDXK TTN MBTPS1 PPP1R12C CDC42BPB PLG ABCC8 POF1B CRMP1 PANX2 KLRG1 PHLPP1 LRP2 DNPEP HEG1 GPR88 WHRN PCSK9 HSPB7 DPYS SLC5A10 SPOCD1 HEPH OPHN1 SCAPER ZNF653 LRRC10B HTT MINPP1 NLRP12 EHMT1 KLK14 PAX3 PPRC1 WDR62 ZNF750 ITGAE LETM2 GNA11 PAXX UNC80 TNFRSF19 ZFYVE1 SLITRK5 OTUD6A DHX38 CLEC16A MEGF9 PPP1R13B FAM117A CCDC149 SULT4A1 GDF15 PTPRN2 APBB1IP BICRAL CD6 LHX5 NPC1 RBM25 MYRF ARMH3 TIAM1 SCD SNCAIP ATP1A4 SETD1B PAX5 CYP26A1 S1PR5 MAST4 FLRT3 C22orf31 ZNF469 SACK1C OBSCN NRBP2 AFF3 TRPM4 ALX4 OR2T11 AMFR SEC24C ASCC2 DDX11 OR5F1 GALNT14 KANSL3 DPH7 CCL24 RAB32 TNRC18 RUBCN ZNF197 STKLD1 HOXC4 INKA1 MED24 CZIB SOX11 NCDN EP300 TMEM215 FBXO10 FFAR1 FSCN1 KCNS2 NCOA6 FMN2 ETV3L SHISA7 DMRTB1 NR5A2 CSMD2 GRID1 SESTD1 AGTRAP KIAA1210 HMCN1 DUSP9 CSNK1E GUCY2D USP31 KIRREL1 CSNK2A2IP PDIA4 TTC16 GTF3C2 THAP4 CAPG LY9 CACNA1E GPATCH2 LVRN TP73 MAF OR10P1 CPPED1 SIMC1 CCDC180 CHST15 TMEM204 DNAH3 DNAAF5 PTPRH SBK2 PXDNL NEUROG1 C2CD2 ATP2A3 VAX2 MAGI1 FOXO4 NOC2L FBF1 SOHLH1 HMCN2 SLITRK3 CRACR2A JAG2 CEACAM6 LARP1 KCTD16 PTPRU CNOT6 LRP8 B3GNT3 MMP27 SH3KBP1 CAMSAP1 RP1L1 AFF2 DENND5A FNDC3B PRAG1 ABCB4 TMEM231 PALM CD40 KLHDC8B FNDC10 SLC26A4 ZCCHC2 ADRA1B TCTN2 DPYSL2 NAGK PPARGC1B MYH4 CDCP1 RUSC2 PCDHGC4 RGS3 GABRG3 KIF3C PLD2 RRBP1 ANKFY1 TXNL1 AGAP2 FAM193A ADAMTSL2 SPINK5 PRKAR1B GLB1L2 KRT24 ESPNL ABCA3 ALPK3 NDUFA10 CNTRL HERPUD2 NOS1 CHRNA2 FEV COL2A1 GAPVD1 PLA2G4F MLF2 PTPRF INVS EFNA2 MPPED1 KRT18 TMEM130 ARL14EPL RHCG CACNG7 AK8 PAPPA2 PPFIBP1 LRFN3 KLRG2 LRP12 ARSI SARM1 VWA5B2 GAL3ST4 HIP1 PLXNB1 HYOU1 TSPEAR FAM20C ADRA2A ARMCX4 PMM2 MYRIP MYOM1 ITGA3 PFKP CAMSAP3 SDK1 EPRS1 COMP SYCN MYBPC2 COL28A1 CHRNB3 BCR PZP PDGFRB MAGEE1 PKDCC HECW2 NCOR2 CADPS XRRA1 ARHGEF15 FANCI OR52B4 COQ8A NHSL2 DDB1 DNAAF11 ARHGAP32 E2F1 EPB41L1 ZNF704 GALNT17 SPINDOC PXDN TSPAN9 PRPF19 RIN1 SMC1A ZNF229 CERCAM DOT1L LETMD1 ADAMTSL5 CEP85L POM121L2 LOXHD1 TTC39C FOXN4 KMT2B ACTG2 ARID2 SH3TC2 BOC NTNG2 ZNF474 HLX TSPYL6 CYP2R1 CMYA5 RBM5 FZD5 C20orf173 BCORL1 ADCYAP1 ZNF232 LRP3 PSG4 CHST6 ZNF865 PLCD3 POU2AF2 EXOC2 FTMT FNDC7 PLCB2 TENM4 SKI ARK2C PRDM15 OTOG STRA6 ANKS6 PLXNA3 DGCR8 FLACC1 HEY2 ST14 ACOD1 ARHGEF2 MUC5AC TENM2 DSG4 CALN1 RANBP10 DGKQ BMS1 LRTM2 NLRP4 DLGAP4 C6orf132 DZIP1L DMBT1 IFITM5 ATG16L1 USP6 SIGLEC8 GJA4 POU4F1 LRRC30 AURKC ETV3 AVPR1A NEFH CUX1 SLC68A1 ADAP1 PCDHB6 SHISA4 ASIC4 PCDHGC3 GRIA1 SDK2 EBP LPA HTR2A AGXT NFATC4 OR7G3 CILP2 CFAP100 SLAIN2 TMEM35B SNAPC4 DPP3 KLF14 ELFN1 ZNF407 KIAA0753 CHFR GLRA3 CENPP MMP17 PIK3C2G ASAP3 HTR7 BTBD17 C7 HELT NCAPD2 SZT2 PABPN1L GZF1 GRIN2A TGM3 CUBN PODNL1 KRT3 APLP1 GAS2L2 GNB5 LINGO1 MYH6 CACNA1I KLF8 MKRN3 NTMT2 CELA2A TTLL8 WDR93 CA14 CRTAM GHDC INTS6L OR10G4 HOXC5 COL7A1 PER2 CEACAM3 SEC31B SMARCC1 CABIN1 CARD14 RHOJ MIDEAS CNNM2 SRC CCDC124 ULK1 ADGRB2 PHTF1 KCNA7 EXOSC4 ANKRD65 CCR4 ZPBP2 ZNF212 PDGFRA KANK1 ADGRE3 DOCK5 TBCB PTPMT1 PNPLA2 FZR1 OBSL1 ZFHX3 HPN KCNK10 STC2 TLN2 DGAT1 DNAH17 CHAF1A PTPDC1 TAS1R1 RASGRP2 PUS1 PKD2L1 BSN LINGO2 MMP15 ATP12A SALL4 GABRD PCNT IGF2BP1 NPEPPS CCKBR CRYBA1 PFKFB1 SERPINC1 MAP3K15 TMEM147 CHD7 ATP2C2 RPAP1 TRIO FLNC NIPAL3 SEC24D NUDT16L1 AUTS2 SLC13A5 TESPA1 ATP5PD GDPD5 NUP210 ATP6AP1 FAM53C MAPK1IP1L CYP4F3 SPATA31D1 GPR63 GPAT4 ELOVL2 TNS1 CDH13 WNK3 SOX17 FAM3D NRIP2 DRC4 ANKRD10 RAP1GAP2 MNT MAOB SLC28A3 TTC28 STOX2 NR2F1 PAX6 MBOAT1 AHCY PCDH10 RTKN2 ZFP42 PRKCA BAIAP2 UNC93B1 SHANK2 SLC4A1 GPRASP1 OR7A10 PIK3CA ADRA1D ATP10B COL14A1 SUPV3L1 UBA2 DLGAP1 ZBTB21 MYH13 CEP131 BBS1 PKD1 FGD3 RNF111 PHACTR1 SLC25A5 LRP1B CARMIL2 SYNJ2 COL11A1 TMTC2 TASP1 UNC5CL SNED1 NDST3 TSPOAP1 KCNK1 IFI6 RAD52 CACNA1A OGDHL THRA DENND2A STAB2 GALR3

Column: 13073_2024_1388_MOESM2_ESM.xlsx-BRC16-gene_symbol
Genes (50): LPCAT4 DPYSL5 LRRK2 GPAT2 SMCO2 ASTN2 CAMSAP3 NEXMIF FBXL18 OR6K2 SURF1 DAAM1 NTMT2 NYNRIN TTN SYNC ATP1A2 TP53 LIME1 PIKFYVE ADORA1 DNAH11 KDM6A PROSER2 GUCA2A GSTO1 TAS1R3 NCAM2 OR1I1 NGF DOCK6 PGBD2 MRPL47 TNR PAXBP1 PIK3IP1 C20orf173 ABCC3 SNX22 DNAH14 SYT11 ZBTB47 BTBD9 BPGM F3 FBXW5 FAM20B GGA2 FARP1 BCL9

Column: 13073_2024_1388_MOESM2_ESM.xlsx-BRC73-gene_symbol
Genes (13): ACSL3 PRDM15 TRAPPC3L DTX3L PEX1 KLK6 TP53 SUMF2 POM121C FAT3 PIK3R1 CASP10 NRCAM

Column: 13073_2024_1388_MOESM2_ESM.xlsx-BRC93-gene_symbol
Genes (57): OR2T34 ALG13 TTC14 PRUNE2 LRRC28 SIX4 ADAMTS16 SOWAHB CARNS1 MTCH2 MUC16 SEMA6C OR8K5 TAB2 USP36 TAT ILDR1 GPC3 CTCF TP53 SHPRH EIF2AK3 SPIDR SYNE1 PTPN13 PCDHB1 TMEM132D VSIR TRIO NCAPD3 LRTM3 SENP5 OTOG EPHA8 PCLO KRT16 DYRK1A MCM3 EPHB3 MAST2 DSCAM MUC7 SORCS1 DAB2IP ABHD11 DMXL2 REV3L YIF1A FER FBXL17 CD163L1 DDX47 INHBA MARK3 PKHD1L1 LEPR FAM194C

Column: 13073_2024_1388_MOESM2_ESM.xlsx-BRC18-gene_symbol
Genes (214): MAST4 CARNS1 TTN OR7G3 FER1L5 MYH9 MLLT3 CCSER2 SHISA3 UMODL1 OR8J3 CGREF1 SH3D19 ZNF451 PLOD3 SPAG9 KSR1 GSPT1 GARIN3 TSC22D4 TP53 SLC5A6 CRACD PGRMC1 COL4A5 DGKD ZFHX2 H3C6 ST8SIA3 ANO8 ERCC3 NOTCH2 ZBTB37 KCNJ12 CDH15 PWWP2B PAN2 OR5B17 PCDHA11 POTEI HECTD1 GJA10 AFG2A TXNDC2 SOX4 CSMD3 DOK7 FREM2 GTF2I CACNA1A STRN4 BPIFB2 CCDC89 CIT RBP5 ABRA ANKRD62 BHLHE22 TSNARE1 ACLY EWSR1 ABCA7 USP19 FEM1A PPIP5K1 PCDHB5 CAD AFDN ZNF675 SLC8A2 MUC5B ABHD16B KBTBD7 RFPL2 XYLT2 GDPD2 DCC SNAP91 DENND4B CFAP97 ZFP69 LMTK2 VWC2L PDE4D DRICH1 ARHGEF12 LRCH2 CPPED1 FOXD4L5 KCNC3 CEP83 TBP MEI1 C5AR2 OR4E2 DTX1 CENPF RNPC3 FBF1 DSPP RGS14 MAMLD1 PIK3R1 NCKAP5 AKAP13 CRLF1 EDEM2 NOBOX TMPRSS13 CABIN1 MYBPH SPRED3 PSG7 EHMT1 FEM1C PKHD1 ZNF90 TM2D3 PCSK9 FREM1 GATM CITED2 ARHGAP32 CYB561A3 CADPS2 OR10G7 HERC1 EPHB2 ACAD9 PHKA1 PIK3R5 GLI1 ARHGAP33 KIAA1549L PPFIBP2 POTEJ ACTL8 PTPN9 AHSP TUBB4A ZNF512B CACNA1G ABHD1 SLC19A1 KNG1 DIPK2A KLHL9 DHX34 PRPF18 ZNF615 APOA4 PDE5A RREB1 CAMK2A MAP2K1 SULT2B1 GPAT4 OR6C74 WNT2 CELSR2 MUC17 TBX18 NNT SPG7 AMPD2 TRRAP DEK TNRC6B NPTXR ZNF626 CAMSAP1 CPNE3 GBA3 GPR50 HHLA1 BRD9 AMBRA1 ZNF708 VAV1 SRR KMT2C TMEM70 ZNF175 ELAVL2 ZNF479 OR4F15 LRP1 ADAM10 MIB2 ANKLE2 ELMOD1 ATOSB GGT7 DNMT3A HSPG2 ADRA2C EEF1A2 GOLGA6L2 WDR33 ZMYM5 POU2AF3 CHD7 ZNF705A TPCN1 SSU72 SACK1B ZNF687 COQ9 DZIP1 C3orf62 LMO2 PIK3R4 MAP3K8 XIRP2

Column: 13073_2024_1388_MOESM2_ESM.xlsx-BRC10-gene_symbol
Genes (33): KAT6A COL4A2 POTEA FSIP2 PCDHGA2 UBQLN4 MSH4 TP53 FOXP4 GOLGA6L6 SLC16A2 PHF3 FLG PRKAR2A COL27A1 SUGP2 HDAC6 EIF4E1B SBSN ANKRD35 PLIN4 SLC44A5 MATN4 AMER1 ADD2 ADAP1 DNAH3 NEK1 TTC3 PTGER3 MYH4 MLLT3 CRISPLD1

Column: 13073_2024_1388_MOESM2_ESM.xlsx-BRC78-gene_symbol
Genes (15): MERTK OR2L3 CHD6 CFTR SPRED2 DNMT3A ASB18 TP53 KIAA0513 MON1A GNA11 SCN7A PHKB NCBP3 NHLH1

Column: 13073_2024_1388_MOESM2_ESM.xlsx-BRC45-gene_symbol
Genes (30): ARL14 PRUNE2 CAMSAP1 SHANK1 LMX1B LDAH TRABD2B GRIN2D ISOC2 IRX4 DNAJC24 BDKRB1 AGPS DOCK8 ATP6V0A4 KLB PRAMEF2 NKX6-1 TTC21A AGAP3 PIK3CA COX6A2 PEX11G RTL10 LCE1C SCN3A RUBCN PES1 ZNF646 UBR5
